Paper: PMC13642933
Gene lists read by software from the paper's tables and supplementary files (Rummagene). Names were converted to human gene symbols, whatever the organism studied; row order is not kept.

Column: 41467_2026_77518_MOESM8_ESM.xlsx-Fig4e_Supp_Fig5c-gene
Genes (11): ZNF550, PTPRZ1, SPARC, COL1A1, ZNF549, BGLAP, CHAD, SERPINF1, COL5A1, COL1A2, INSC
